Paper: PMC4659935
Gene lists read by software from the paper's tables and supplementary files (Rummagene). Names were converted to human gene symbols, whatever the organism studied; row order is not kept.

Column: ncomms9760-s5.xlsx-Supplementary_Data_4-Supplementary_Data_4_Total_copy_number_at_mutant_loci_inferred_from_whole_exome_sequencing_of_tumor_and_plasma_samples; ncomms9760-s3.xlsx-Supplementary_Data_2-Unnamed_1; ncomms9760-s2.xlsx-Supplementary_Data_1-Unnamed_1
Caption: Supplementary Data 4Total copy number at mutant loci inferred from whole exome sequencing of tumor and plasma samples
Genes (204): ABCA12, ABCA13, ABCC1, ADAMTS14, ADGRA2, ADGRE3, ANK3, ANKRD17, ANKRD31, ANKRD52, AP2M1, ARSL, ASIC5, ASXL3, ATCAY, ATM, ATP13A4, ATXN10, BEND2, C3, CAPN7, CCNT1, CD276, CDH23, CEP350, CEP70, CERCAM, CHD4, CHMP4A, CLDN16, CNOT1, COL21A1, COL3A1, COL6A3, CROCC, CSRP3, CSTF1, CTTNBP2, CUL7, DBT, DENND2C, DGKB, DIP2A, DNAH17, DNAH5, DNMT1, DSP, E2F5, EIF4A1, ELK1, ENGASE, EPHB2, EPX, ERBB4, ESCO1, EVC, EVPL, FAAP100, FADS6, FAM47C, FAM90A1, FANCM, FHL3, FRY, GARIN4, GDPD3, GPR155, GRB10, GTPBP4, GUCA1B, H2AC8, HARS1, HDC, HEPH, HERC2, IARS1, IGF1R, IL12RB1, IRF2BP2, IRF8, ITGB4, IYD, KANK1, KAT5, KCNK5, KCNMA1, KDM3A, KIF21B, KIRREL2, KLHL34, LRCH3, LRRTM4, LTBP2, LZTR1, MAGEE2, MAN2B1, MAP1A, MED12L, MICAL3, MRPL1, MRPL50, MTCL1, MTNR1B, MYH9, MYO18B, MYO7A, NAPB, NFKBIB, NLRC5, NLRP4, NPAP1, NPAS4, NPC1L1, NPY, NRXN1, NUBPL, NYX, OBSCN, OR1E1, OR2AK2, OR2C1, OR4K2, OR5B12, OSBPL6, PAMR1, PARP9, PCDHGB2, PCGF2, PDE11A, PDE1A, PDGFRA, PEX7, PIAS3, PIK3CA, PIK3CD, PLCD1, PLCD4, PLXDC1, POFUT3, POLR3E, PPP1R9A, PPP2R5A, PPP4R4, PSG4, PTCHD1, PTPRA, PTPRD, PXDNL, PXMP2, R3HDM1, RAB11FIP1, RAB13, RCSD1, RHPN2, RIMBP2, SBF2, SCARF1, SEC24D, SETDB1, SGSM2, SLC12A9, SLC22A8, SLC5A5, SLC6A7, SLC9A9, SLFN11, SMG1, SOAT1, SPRR2B, SPTA1, ST6GALNAC6, STK36, STS, TARBP1, TASOR2, TCEAL4, TEDC1, TIFA, TIPE1, TMC8, TMPRSS9, TNNI2, TNRC18, TP63, TP73, TRUB1, TTN, UBE2O, UFSP2, UNC13D, UNC5B, UNC80, USP16, USP20, USP54, VPS35L, VWC2L, ZBTB5, ZFYVE28, ZNF462, ZNF507, ZNF629, ZSCAN20, ZXDC

Column: ncomms9760-s4.xlsx-Supplementary_Data_3-Unnamed_1
Caption: Supplementary Data 3Allele fractions and normalized abundance of validated mutations reported as enriched in ctDNA previously
Genes (44): ABCA12, ANKRD17, ATM, ATXN10, CLDN16, CROCC, CUL4A, DBT, DNAH5, DNMT1, EPX, GABRG3, GAS6, GPR37, GTF2I, IRF2BP2, IYD, LRCH3, LTBP2, MAGEE2, MAP2K3, MRPL50, NAPB, NLRC5, NLRP3, NLRP4, NYX, OBSCN, OR2AK2, P3H2, PDE1A, PDGFRA, PTCHD1, PXMP2, SLC5A5, SLC9A9, TARBP1, TIFA, TIPE1, TP63, TTN, UFSP2, VWC2L, ZNF57
